Paper: PMC4682393
Gene lists read by software from the paper's tables and supplementary files (Rummagene). Names were converted to human gene symbols, whatever the organism studied; row order is not kept.

Column: 1471-2105-16-S18-S16.nxml--Gene
Caption: (Table 7) and 19 RefSeq mRNAs selected by SAM but not included in the 4**8**  Summary of literature searches for genes selected by SAM-based FE, but not by PCA-based unsupervised FE when N' = 1000MYL1SLC28A1PGAM2AlbSLC13A3TTRANGPTL1TUBB3IL15BATCh1ZFP36L1
Genes (10): IL15, PGAM2, FBF1, TTR, ANGPTL1, ZFP36L1, MYL1, SLC13A3, TUBB3, SLC28A1
